Source: Rummagene, which extracts columns of genes from supplementary tables. Genes are given as human symbols even where the study used another organism, and not in the table's order.

Genes (11): CEP85L, COXFA4L2, CSF2, CSF3, HMGCLL1, IL17A, IL33, IL6, LINGO2, RAB8B, SLC6A15
Column: 13402_2024_1013_MOESM1_ESM.docx-0-Genes

Paper: PMC11996955
